Gene lists read by software from the paper's tables and supplementary files (Rummagene). Names were converted to human gene symbols, whatever the organism studied; row order is not kept.

Genes (6): CD163 CD47 CSF1 GAPDH IGF1 MRC1
Column: crc-25-0083_supplementary_table_s-ii_suppst2.pdf-1-ARG1

Paper: PMC12423750
